Paper: PMC6234082
Gene lists read by software from the paper's tables and supplementary files (Rummagene). Names were converted to human gene symbols, whatever the organism studied; row order is not kept.

Column: v1.xml-Table_3b-FecalSample; v1.xml-Table_4b-FecalSamples
Genes (6): F3, F2, F7, ATP5PF, F8, F5
